Source: Rummagene, which extracts columns of genes from supplementary tables. Genes are given as human symbols even where the study used another organism, and not in the table's order.

Genes (91): ABI1, AFAP1L2, AFDN, AHNAK, ANO1, BAIAP2L1, BCAT1, C11orf52, C1orf116, CASK, CDCP1, CDH1, CDH2, CDH3, CLDN1, CLDN4, CNOT12, COL17A1, CROCC, CSTA, CTTN, CYSTM1, DAG1, DBNL, DCBLD2, DCD, DLG1, DSC3, DSG3, EFNB1, EFNB2, EPB41L1, EPB41L2, EPCAM, EPS8, EPS8L2, ERBIN, EZR, F11R, H4C1, IQGAP1, ITGA2, ITGA3, ITGB1, ITGB4, JUP, KIRREL1, LAMA3, LAMC2, LASP1, LGALS3, LITAF, LLGL1, LPP, LSR, LYZ, MARCKS, MPZL1, NECTIN1, NIBAN2, OCLN, PAWR, PIP, PKP4, PLCD1, PLEKHA5, PLSCR1, PLSCR3, PPP1R18, PVR, RACGAP1, RALA, RALB, SCRIB, SDC1, SEC61B, SHROOM3, SLC1A5, SLC38A2, SNAP23, SNAP29, SRI, STX3, STX4, TACSTD2, TJP1, TRIP6, TSR1, WASF2, YES1, ZYX
Column: 41467_2022_30061_MOESM4_ESM.xlsx-Sheet1-Supplementary_Data_1_PI_4_5_P2_proximal_protein-encoding_genes
Caption: established HaCaT cells stably expressing V5 and APEX2 fused to the PH domain of PLCδ**1**  Supplementary Data 1

Paper: PMC9085759
